Paper: PMC13627927
Source: Rummagene, which extracts columns of genes from supplementary tables. Genes are given as human symbols even where the study used another organism, and not in the table's order.

Column: mmc2.xlsx-Taqman_Probes-Gene
Genes (6): GFAP GLP1R IL6 SOX2 TNF TUBB3
